Paper: PMC11202217
Gene lists read by software from the paper's tables and supplementary files (Rummagene). Names were converted to human gene symbols, whatever the organism studied; row order is not kept.

Column: biomedicines-12-01305.nxml-Table_1-Unnamed_4
Genes (15): AR DNMT1 EZH2 GLI2 HNRNPK HOXA1 ITGB3 MTOR NPC1 SOX2 SOX9 STAR TLR3 WEE1 YBX1
